Gene lists read by software from the paper's tables and supplementary files (Rummagene). Names were converted to human gene symbols, whatever the organism studied; row order is not kept.

Genes (6): PRKAR2A, DNTT, STAT5B, IRF2BP2, FRA10AC1, SLC17A9
Column: EVA-15-537.nxml--Candidate_genes

Paper: PMC9046923
